Source: Rummagene, which extracts columns of genes from supplementary tables. Genes are given as human symbols even where the study used another organism, and not in the table's order.

Genes (26): ACBD6, AHNAK2, AMER1, B4GALNT4, CHRM4, COL1A2, COL23A1, CWC27, ESF1, FAM135B, FHOD1, GKAP1, HIVEP2, KIAA1549L, KIAA2013, LRP1B, NCKIPSD, NLRP6, PER2, PMS2, POU2F2, SLTM, TNRC6B, USP36, WASF2, WBP11
Column: pone.0024800.s001.xls-Supplementary_table_1-Unnamed_1
Caption: The 31 pPSG were scrutinized for chromosome location, functional annotation and GO terms (**Table S1**)  Chromosome location and functional annotation of the 31 Tetraodon genes harboring at least one window with significant positive selection (Ka/Ks ratio significantly higher than one). (XLS)  Click here for additional data file

Paper: PMC3172292
